Paper: PMC8922936
Gene lists read by software from the paper's tables and supplementary files (Rummagene). Names were converted to human gene symbols, whatever the organism studied; row order is not kept.

Column: 12964_2021_807_MOESM2_ESM.docx-0-Genes
Caption: sequencing. The CRISPRi sgRNA sequence targeting the human CYP1B1 gene was subcloned into the letiSAM**2**  Additional file 1. Additional protocols tables. Tables S1-S3 show additional data related to the methods of the study. Table S1. Primers used for qRT-PCR. Table S2. Primary antibodies used in the western blotting and IF assays. Table S3. Primers used for plasmid construction
Genes (19): IL6ST ABCG2 KRT5 IL6 SOX2 IL6R TP63 MMP9 XIAP KRT14 SOCS3 MAML2 POU5F1 CYP1B1 ICAM1 CD44 HPRT1 MET STAT3
